Source: Rummagene, which extracts columns of genes from supplementary tables. Genes are given as human symbols even where the study used another organism, and not in the table's order.

Genes (16): AKT3, ALK, ARHGAP8, AURKA, AURKB, BCL2A1, BCL2L11, BCL2L2, BRD2, FGFR2, MAP2K2, MAP2K6, PAK5, PDK1, RSPO3, STAT3
Column: v1.xml-Table_1-Molecular_markers

Genes (127): ABL1, ACKR1, ADA, AKT1, AKT3, ALK, ALPL, APBB1, AR, ATM, ATR, AURKA, AURKB, AXL, BCL2, BCL2L1, BRAF, BRD4, BTK, CDC7, CDH16, CDK2, CDK4, CDK7, CDK8, CENPE, CHEK1, CRBN, CSNK2A1, CYP17A1, CYP19A1, DHODH, DNMT1, DOT1L, DYRK1B, EGFR, ERBB2, ESR1, EZH2, FGFR1, FLT3, FLT4, GNRH1, GSK3A, GSK3B, HDAC1, HDAC3, HDAC6, HDAC8, HIF1A, HMGCR, HSP90AA1, HSPA1A, IDH1, IDH2, IDO1, IDUA, IGF1R, IK, IKBKB, ITGA2, JAK2, JAK3, KAT6B, KDM1A, KDM6B, KDR, L3MBTL3, MAP2K1, MAPK1, MAPK14, MCL1, MDM2, MELK, MET, MTOR, NAMPT, NEDD8, NFE2L2, NPEPPS, NR3C1, NTRK1, PARP1, PDE3A, PDPK1, PIK3CA, PIK3CB, PIK3CD, PIK3CG, PIM2, PLA2G1B, PLK1, PORCN, PPARG, PPP3CA, PRMT5, PRSS1, PTGS2, PTK2, PTPN11, ROCK1, ROCK2, RRM2, S100A9, S1PR1, SGK1, SMO, SMYD3, SPHK2, SRC, STAT3, SYK, TGFB1, TLR4, TLR7, TMEM97, TNF, TOP1, TP53, TUB, TUBB, TUBB2A, TYMS, USP1, WEE1, XDH, XPO1
Column: 43556_2026_551_MOESM2_ESM.xlsx-S2-Unnamed_4

Genes (39): ACAA1, ACLY, ACOX2, ADAM8, ADCY3, ADCYAP1, ADIPOR1, AGO1, AIFM1, AKT1, ANAPC1, APAF1, APEH, APOA2, AQP3, ARAF, ATP5F1A, AURKA, AURKB, CACNA1A, CALM1, CCL20, CCNB1, CD38, CPNE4, EGF, FGF1, GNAQ, GREB1, GSR, IFNA1, IFNG, MAPK8, PCNA, REG4, SPRY2, STAT1, TSPAN6, TYMP
Column: 43556_2026_551_MOESM2_ESM.xlsx-S3-Unnamed_4

Genes (39): ACAA2, ACO2, ACSL3, ADCYAP1R1, ADSL, AGO2, AKT1, AKT2, AQP5, ASPM, ATP5F1B, ATP5MJ, BASP1, BAX, BNC1, BRAF, BRCA2, CA12, CACNA1B, CALM2, CAV1, CDC25C, CENPA, CXCL3, DDOST, DKK4, EGFR, FGF10, ICA1, IFNA10, IFNGR1, ISG15, NADK, NFKB1, PIK3R3, POMP, PRDX2, PSMD8, RRM1
Column: 43556_2026_551_MOESM2_ESM.xlsx-S3-Unnamed_5

Genes (41): ACADL, ACSL5, ADORA2A, AGK, AGO3, AKT2, AKT3, ALDOB, APAF1, ARHGEF16, ATP5F1D, AURKA, BCL2, BCL2L13, CACNA1C, CALM3, CAMKK1, CBL, CCP110, CCR9, CDC42, CDK1, COL17A1, CTSE, CXCL6, DES, EEF1A1, FGF16, GRB2, IFIT1, IFNA13, IFNGR2, JAK1, NAMPT, NFKBIA, NHERF1, PITX1, PSMA1, PSMD7, TXNRD1, UPP1
Column: 43556_2026_551_MOESM2_ESM.xlsx-S3-Unnamed_6

Genes (42): ACADM, ACSM3, AGO4, AHCY, AKAP8, AKT3, ATP5F1E, BAD, BIK, CACNA1E, CALD1, CAMK1, CASP3, CD2AP, CENPE, CFB, CHEK1, DDX60, DLST, EGFR, FGF17, FGFR1, GPR87, H3C15, IFNA14, JAK1, MAP2K1, MX1, MYB, MYC, NFKBIB, NGF, NMNAT1, PLCB1, PSMA2, RARB, SET, SNTB1, SOD1, SOX8, STAT1, UCK1
Column: 43556_2026_551_MOESM2_ESM.xlsx-S3-Unnamed_7

Genes (42): ACOT8, ALDH1B1, ALK, AMD1, ANXA9, APAF1, ARHGAP44, ATP5MC1, BAK1, BRMS1, CACNA1S, CAMK1D, CASP7, CCNB1, CHEK2, CKS2, CWC22, DNAJB4, DUSP4, EEF1A2, ENO1, FGF18, FGFR2, FLT1, GCLC, IFIT3, IFNA16, INCENP, JAK2, KRT5, MAP2K2, MAP2K6, MTOR, NMNAT2, NTRK1, PPAT, PRKCA, PSMA3, PTGS2, SLC1A5, SNRPA1, STAT3
Column: 43556_2026_551_MOESM2_ESM.xlsx-S3-Unnamed_8

Genes (41): ACOX1, AMPD2, ATIC, ATM, ATP5MC2, BAX, BMP4, BSG, CALM1, CAMK1G, CASP9, CAT, CCNF, DCLRE1B, EEF1B2, FAM209A, FASN, FGF2, GRB14, HIF1A, IFI35, IFNA17, IGFBP4, KIF2C, KRT6A, LYZ, MAPK1, MAPK9, MTOR, NMNAT3, NOS2, NTRK2, PIK3CA, PRKCB, PSMA4, RAN, SFN, STAT1, STAT5A, UCK2, YBX2
Column: 43556_2026_551_MOESM2_ESM.xlsx-S3-Unnamed_9

Genes (38): ACSL1, AKT1, ASNS, ATP5MC3, BAD, BBC3, BCL11A, BZW2, CALM2, CAMK2A, CDC34, CDCA2, CYCS, DNMT1, EEF1D, F5, FGF20, FH, GNAS, GPX4, HERC5, HSP90AA1, IFNA2, IRF7, LYPD3, MAPK3, NRK, PIK3CA, PIK3CB, PLAUR, PSMA5, RACGAP1, RELA, SRSF2, STAT5B, SYBU, TTC9, WEE1
Column: 43556_2026_551_MOESM2_ESM.xlsx-S3-Unnamed_10

Genes (34): ALDH3A2, ATIC, ATP5ME, BAX, BCL2, BCL2A1, CACYBP, CALM3, CAMK2B, CDK11B, CDK16, CLCA4, DONSON, EEF1G, FGF22, G3BP1, G6PD, H1-2, HERC6, IFIT2, IFNA21, MAPK1, MPO, NPY1R, NT5E, PAK1, PIK3CB, PIK3CD, PKP1, PSMA6, SMYD3, TM4SF4, VIM, YWHAB
Column: 43556_2026_551_MOESM2_ESM.xlsx-S3-Unnamed_11

Genes (32): ATP5MF, ATR, BCL2, BCL2L1, BIRC6, CAMK2D, CCN4, CENPA, CLDN3, EED, EEF2, FGF23, GAPDH, HEXIM1, HSPA1A, IFNA4, MAPK3, MIX23, MLPH, OAS2, PARP1, PDZK1, PIK3CD, PLCG1, PPBP, PRDX1, RAC1, RYR1, STARD7, WWTR1, YWHAE, ZNF511
Column: 43556_2026_551_MOESM2_ESM.xlsx-S3-Unnamed_12

Genes (32): ATP5MG, B4GALT2, BCL2L1, BCL2L11, BST2, CAMK2G, CARS1, CCNH, CENPE, CLSTN1, CPT2, EIF1AX, FGF3, GART, GINS1, HPGD, HSPA4L, IFNA5, NCK1, NPM1, NRIP1, OSBPL5, PPP2R2C, PRDX6, PSMA7, RAF1, RYR2, SIRT1, TAP1, TFAP2A, TRIB3, YWHAG
Column: 43556_2026_551_MOESM2_ESM.xlsx-S3-Unnamed_13

Genes (30): ATP5PB, BCL2L2, BID, BUB3, CAD, CAMK4, CCNB1, CCT3, CENPF, CORO1B, CYP4A11, EIF2AK2, EIF2B1, FGF4, GCLM, GINS4, GLS, GSK3B, HSPA1A, IFNA6, MLPH, NKD1, NOS3, NT5E, PSMA8, RYR3, SIRT2, TIAM1, VIM, YWHAH
Column: 43556_2026_551_MOESM2_ESM.xlsx-S3-Unnamed_14

Genes (29): ATP5PD, BID, BIRC2, CAMKK1, CD276, CD44, CDK4, CDKN1A, CEP55, CYB561, DECR1, EIF2B2, EIF3D, FGF5, GLUD1, H2AZ1, HSPA1B, HSPB8, IFNA7, MAP2K3, NRP1, PIWIL1, PSMB1, RSAD2, SIRT3, STX6, TP63, TXN, YWHAQ
Column: 43556_2026_551_MOESM2_ESM.xlsx-S3-Unnamed_15

Genes (28): ATP5PF, BIRC2, BIRC3, CAMKK2, CDC23, CDKN1A, CEBPB, CTPS1, DDR1, ECH1, EGR3, EIF2B3, FBXO5, FGF6, GOT2, HSPA6, IFNA8, LIG1, MX2, NRP2, PSMB10, SERPINB5, SIRT4, SOD2, SP5, TNFRSF1B, XPO1, YWHAZ
Column: 43556_2026_551_MOESM2_ESM.xlsx-S3-Unnamed_16

Genes (26): ATP5PO, BIRC3, CAPN1, CHN2, CLTC, DHODH, DUSP10, ECI1, EIF2B4, FBL, FGF7, GPI, HMGB2, ID3, IFNAR1, IRF1, KRT19, MAD2L1, MYLK, PDPK1, PRDX4, PSMB11, RAC1, SIRT5, TFAP2A, TIMP2
Column: 43556_2026_551_MOESM2_ESM.xlsx-S3-Unnamed_17

Genes (27): ATP6AP1, BIRC5, CAPN2, CELF2, CSF1, CUL1, DTYMK, EIF2B5, EIF4A1, ELOVL5, FGF8, GPX4, HK3, HMMR, IFI27, IFNAR2, IL1RN, LRIG1, MCM2, MTCL1, MYLK2, OAS3, PGF, PSMB2, RIPK1, SELENOS, SIRT6
Column: 43556_2026_551_MOESM2_ESM.xlsx-S3-Unnamed_18

Genes (27): AKT1S1, ATP6AP2, BNIP3L, CANX, CASP10, CTH, DCTN1, DUT, EIF2S1, EPN3, FABP1, FGF9, HNRNPAB, IDH2, IFI35, IFNG, JCHAIN, KDM4B, KIF20A, MCM4, MYLK3, PDLIM1, PIK3CA, PSMB3, SIRT7, TNFSF10, TRNP1
Column: 43556_2026_551_MOESM2_ESM.xlsx-S3-Unnamed_19

Genes (26): ACTR2, BOK, CASP3, CTPS1, DMAC2L, DNMT1, EIF2S2, ENO1, FABP2, FGFR2, IDH3A, IFI44, IFNGR1, IRF9, KCTD5, KIF23, KNG1, MCM5, MYLK4, NAP1L1, NFE2L3, PGR, PIK3R1, PLLP, PSMB4, TXNRD2
Column: 43556_2026_551_MOESM2_ESM.xlsx-S3-Unnamed_20

Genes (26): CASP1, CASP6, CBX3, CRIP1, CXCL10, DDX21, EEF1G, EIF2S3, ENOPH1, FRS2, GZMB, HADH, IFIH1, IFNGR2, KIF2C, LAMTOR5, LANCL1, LASP1, LDHA, MCM7, PHKG1, PLCG1, PRKAR2A, PSMB5, RHOBTB3, TNIP3
Column: 43556_2026_551_MOESM2_ESM.xlsx-S3-Unnamed_21

Genes (26): ADGRG6, CASP10, CASP7, CCT3, DDX39B, EIF2AK3, EIF3A, FRS3, G6PD, GART, HIBCH, IFI44, IFIT1, IRF9, KNL1, LAMA3, LIFR, MDH2, MELK, MMP15, MT-ATP6, PHKG2, PRKACA, PSMB6, TPD52L1, YWHAB
Column: 43556_2026_551_MOESM2_ESM.xlsx-S3-Unnamed_22

Genes (25): ANO1, BST2, C1QBP, CASP2, CASP8, EIF3B, ELOVL1, ELOVL2, EML4, EYA2, GAB1, GLO1, HMGCL, HRAS, IFIT3, JAK1, LMLN, MACC1, MMS22L, MSRA, MT-ND1, MVK, PAICS, PRKCA, PSMB7
Column: 43556_2026_551_MOESM2_ESM.xlsx-S3-Unnamed_23

Genes (25): CASP3, CASP9, CNN2, EIF3C, EXOSC1, FN1, GMPS, GRB2, HSD17B11, IFITM1, JAK2, MAP3K6, MBP, MKI67, MT-ND2, NAA38, NECTIN2, PDHA1, PDK1, PLK2, PRKCB, PSMB8, RET, U2AF1, XAF1
Column: 43556_2026_551_MOESM2_ESM.xlsx-S3-Unnamed_24

Genes (25): CASP4, CFLAR, DNAH2, EIF3D, F2R, FOXM1, GNPDA1, HRAS, IDH1, IRF7, JAK3, MBNL2, MT-ND3, MYO6, NASP, NEDD8, PDHB, PIKFYVE, PSMB9, PTPN11, SP110, SRXN1, TPBG, TRAM2, UBE2L3
Column: 43556_2026_551_MOESM2_ESM.xlsx-S3-Unnamed_25

Genes (25): CASP6, CHP1, EIF3E, FRRS1, FRS2, GDA, GNPNAT1, ISG15, KRAS, ME1, MSANTD3, MT-ND4, NCAPD2, NEU1, NQO1, NR2F2, NUDT21, OASL, PFKL, PSMC1, RASA1, RIPK1, SSBP1, TBK1, TFF1
Column: 43556_2026_551_MOESM2_ESM.xlsx-S3-Unnamed_26

Genes (23): ACTR3, CASP7, CHP2, EIF3F, FRS3, FRZB, GPI, LAMP3, MAPT, MGLL, MT-ND4L, NRAS, NUP205, NUSAP1, OXSR1, PGAM1, PILRA, PMPCA, PSMB8, PTGS2, RIPK3, SHC2, SRSF1
Column: 43556_2026_551_MOESM2_ESM.xlsx-S3-Unnamed_27

Genes (25): CA12, CASP8, CHUK, E2F1, EIF3G, G3BP1, GCC2, GLRX2, HPRT1, IFI44L, LAP3, MLYCD, MT-ND5, ORC6, PGD, PIK3CA, PLK1, PON3, POR, PSMC2, SCNN1A, STAT1, TCN1, TCP1, VEGFA
Column: 43556_2026_551_MOESM2_ESM.xlsx-S3-Unnamed_28

Genes (25): ABAT, CASP9, CSF2RB, EIF3H, GART, GRB2, GTSE1, HMOX2, IFITM3, IMPDH1, KLK11, MCM2, MT-ND6, MX1, MYD88, PCBD1, PCNA, PGK1, PIK3R1, PPP1R2, PRKCD, PSMC3, STAT2, TOP2A, VEGFB
Column: 43556_2026_551_MOESM2_ESM.xlsx-S3-Unnamed_29

Genes (24): ABLIM3, CDKN2A, CYCS, DDX60, EIF3B, EIF3I, FES, FLNB, GET1, GPR137B, GZMB, ITPR2, LDHB, NDUFA10, OAS1, PKM, PLCG1, PLK4, PRDM1, PSMC4, RETSAT, RNF126, STAT3, VCPIP1
Column: 43556_2026_551_MOESM2_ESM.xlsx-S3-Unnamed_30

Genes (23): CD109, CFLAR, CXCL2, DFFA, EIF3J, GTF2E1, HDAC1, LGALS3BP, MECR, NDUFA11, OAS2, PFKP, POLE, PPAT, PSMC5, PSMD14, PTPN11, RELN, S100A10, SLC37A1, SQSTM1, STAT4, XBP1
Column: 43556_2026_551_MOESM2_ESM.xlsx-S3-Unnamed_31

Genes (23): ABCB1, CELSR2, CHUK, DFFB, EIF3K, GBP4, H2AJ, HIP1, MTHFD1L, NDUFA2, NDUFB4, OAS3, PRIM2, PSAT1, PSMC6, RPS6KA1, RYR2, SHC1, SNRPA, SPINT1, STAT5A, SUCLG1, TMPRSS3
Column: 43556_2026_551_MOESM2_ESM.xlsx-S3-Unnamed_32

Genes (23): AKR1B1, CRADD, EIF3L, ENDOD1, FOXD1, GPX3, HACD3, ICOS, IRF8, MTHFD2, NDUFA3, OASL, PSMD1, PSPH, PTPN11, PWP1, RAB31, RAD51AP1, SERPING1, SOS1, STAT6, SYNJ2BP, VNN1
Column: 43556_2026_551_MOESM2_ESM.xlsx-S3-Unnamed_33

Genes (22): APEX1, COXFA4, CYCS, EHHADH, EIF3M, ENDOG, HRAS, IL10, MAPKAP1, MTR, MYBL1, OAS1, PARP12, PSMB9, PSMD11, PYCR1, RFC2, S100A16, SCAF4, SLC16A9, TJP3, TYK2
Column: 43556_2026_551_MOESM2_ESM.xlsx-S3-Unnamed_34

Genes (21): ALDH9A1, CDKN2D, COXFA4L2, DFFA, DPP4, EIF4A1, EXOG, FXYD3, HSF1, IL10RA, MREG, NME1, PDK4, PLCB1, PML, PSMD12, PYCR2, RPA2, SLPI, TMED10, TXNL4A
Column: 43556_2026_551_MOESM2_ESM.xlsx-S3-Unnamed_35

Genes (21): DFFB, EEIG1, EIF4A2, FADD, HADHB, HNRNPR, HSPD1, ICAM1, IFIH1, IL22, MGST1, NDUFA5, NUDT5, PGRMC2, PSMD13, RAF1, RPA3, RPIA, SOSTDC1, TOLLIP, TRIM7
Column: 43556_2026_551_MOESM2_ESM.xlsx-S3-Unnamed_36

Genes (21): ABCC1, CAMK4, DIABLO, ECHS1, EIF4B, FAS, GADD45B, IMPACT, IRF4, MSMB, NDUFA6, ODC1, PRP4K, PSMB2, PSMD14, SDHB, SOX2, SRP54, SUV39H1, UBE2L6, UBE2M
Column: 43556_2026_551_MOESM2_ESM.xlsx-S3-Unnamed_37

Genes (19): ACADS, EIF4E, FADD, FASLG, FTL, HPRT1, IFI27, IRS1, KPNA2, LGALS1, LMO4, NDUFA7, PAICS, PSMD2, RIGI, RPTOR, SHMT2, STC2, TMPO
Column: 43556_2026_551_MOESM2_ESM.xlsx-S3-Unnamed_38

Genes (19): ADAR, ATOX1, CA2, CFL1, EIF4EBP1, FAS, HMOX1, IKBKB, JUN, LZTR1, MCM6, MUC5AC, NDUFA8, PFAS, PSMD3, RETREG1, SAMD9, SLC16A3, UBE2T
Column: 43556_2026_551_MOESM2_ESM.xlsx-S3-Unnamed_39

Genes (19): CDK4, EIF4G1, FASLG, HSD17B10, IKBKG, JUNB, LY6E, MAP3K11, MYH9, NDUFA9, NME1, PFKM, PFKP, PSMD4, SIAH2, SLC1A5, SP110, STK25, WDR90
Column: 43556_2026_551_MOESM2_ESM.xlsx-S3-Unnamed_40

Genes (19): ALDH1A1, ASPHD2, CDK1, EGLN2, EIF4H, GZMB, IL1A, KIF5B, MAT2A, NDUFAB1, NFKBIA, PNPT1, PSMD6, SLC2A1, SNRPD1, ST8SIA4, STAT2, TRAF2, ZNF185
Column: 43556_2026_551_MOESM2_ESM.xlsx-S3-Unnamed_41

Genes (19): ACADVL, CXCL9, EEF1B2, EIF5, ERCC2, GNGT1, HELLS, IL1B, KLC1, MCM3, MGAT2, NDUFB1, POLA1, PSMD7, SECTM1, SLC19A2, SLCO4A1, STAT1, SUCLG2
Column: 43556_2026_551_MOESM2_ESM.xlsx-S3-Unnamed_42

Genes (19): EIF5B, HRK, HSD17B4, HSPD1, IL10RA, IL1R1, LMO7, MGAT4B, MT1X, NDUFB10, POLA2, PSMD8, SBNO2, SLC1A4, TALDO1, TDRD7, TOP2A, UBE2N, WFDC2
Column: 43556_2026_551_MOESM2_ESM.xlsx-S3-Unnamed_43

Genes (19): ADCY2, CA4, CAD, ETF1, FBXL16, FHL2, IGF1, IL1RAP, JUNB, MAPK1, MCM6, MOGS, MSLN, NDUFB2, PLA2G4A, POLD1, PSME1, TIGAR, TLR3
Column: 43556_2026_551_MOESM2_ESM.xlsx-S3-Unnamed_44

Genes (19): ADH1C, BCL2, BIRC5, CDKN1B, FAU, IGF1R, IL3, MAPK3, MS4A8, NAP1L1, NDUFB4, POLD2, PSME2, PTPA, RPL18, SLC7A5, TKT, TMEM97, TRIM21
Column: 43556_2026_551_MOESM2_ESM.xlsx-S3-Unnamed_45

Genes (18): ADH7, AGR2, CCNB2, CTSH, GSPT2, IGF2, IL3RA, LSP1, MAPK8, NDUFB5, NDUFB8, PGK1, PMAIP1, POLE2, PSME3, TNFSF10, USP18, VAV3
Column: 43556_2026_551_MOESM2_ESM.xlsx-S3-Unnamed_46

Genes (18): AREG, CA2, DDX18, FGF6, FSCN1, HEMK2, IKBKB, IRAK1, MAPK9, NDUFA6, NDUFB6, NOP2, POLE3, PSME4, PTGS2, PTS, RRM2, TRANK1
Column: 43556_2026_551_MOESM2_ESM.xlsx-S3-Unnamed_47

Genes (18): ECSIT, EPSTI1, GAD1, HHEX, HMGB2, IKBKG, IRAK2, MAOA, MCL1, NDUFB7, NOP56, OVOL2, PABPC1, POLR1B, PSMF1, RIPK2, RPS2, TRIM14
Column: 43556_2026_551_MOESM2_ESM.xlsx-S3-Unnamed_48

Genes (18): BUB1B, C1S, GLRX, HAO2, IRAK3, IRF1, KCNN4, LDHA, MDM2, NDUFB8, NOP58, PIK3AP1, POLR1D, RALB, RPL10, SEM1, TRIM22, TSKU
Column: 43556_2026_551_MOESM2_ESM.xlsx-S3-Unnamed_49

Genes (17): ADCY9, ARF1, FUT8, HSD17B7, HSPB1, IRAK4, IRF2, MECP2, NDUFB9, NDUFS2, NSL1, POLR1E, RFC3, RIGI, RPL10A, RUVBL2, TRIM5
Column: 43556_2026_551_MOESM2_ESM.xlsx-S3-Unnamed_50

Genes (16): EZH2, IL15, IRF3, KRT23, MAP3K14, MCEE, MKNK1, NDUFC1, NUDT3, POLR1H, PRNP, RASGRP1, RNPS1, RPL11, SPRED1, USP18
Column: 43556_2026_551_MOESM2_ESM.xlsx-S3-Unnamed_51

Genes (16): ACAT2, CCL2, CDK1, CHEK1, EIF2S1, IPCEF1, IRF4, MOV10, MT1E, MUC1, MYD88, NDUFC2, NLRC5, PLXNA1, POLR2D, RPL12
Column: 43556_2026_551_MOESM2_ESM.xlsx-S3-Unnamed_52

Genes (15): ABI3, ANTXR2, AUH, IRF5, KAZN, MSN, NDUFS1, NFKB1, NMI, POLR2I, PPID, PTEN, RANBP1, RPL13, SMC4
Column: 43556_2026_551_MOESM2_ESM.xlsx-S3-Unnamed_53

Genes (15): ARHGDIA, CWH43, HPGD, IDO1, IRF6, MCM5, MKI67, MYH9, NDUFS2, NFKBIA, PHLDA1, POLR3H, PPRC1, RPL13A, SLC27A2
Column: 43556_2026_551_MOESM2_ESM.xlsx-S3-Unnamed_54

Genes (15): CDC20, FH, FKBP4, GCNT3, GRK2, IARS1, IRF7, NDUFS3, NGF, NOTCH1, POLR3K, PSMB10, PSMB5, RPL14, TCIRG1
Column: 43556_2026_551_MOESM2_ESM.xlsx-S3-Unnamed_55

Genes (15): CXCL11, CXCL12, FGF17, HMGCS2, JUN, KCTD1, KRT18, NDUFS4, NPM1, NTRK1, PLK1, PPAT, RCC2, RPL15, UBE2E1
Column: 43556_2026_551_MOESM2_ESM.xlsx-S3-Unnamed_56

Genes (14): ALAD, CAP2, DDIT3, ITGB7, KIF2C, LTA, MYC, NDUFS5, PIK3CA, PPT1, RCL1, RPL17, SAMD9, TMPRSS3
Column: 43556_2026_551_MOESM2_ESM.xlsx-S3-Unnamed_57

Genes (14): AP1S3, AP3S1, CRYBG1, DLGAP5, GPD1, IRAK4, MAP2K4, NDUFS6, PIK3CB, PRIM1, RARA, RPL18, RPL5, SAMHD1
Column: 43556_2026_551_MOESM2_ESM.xlsx-S3-Unnamed_58

Genes (15): ACO2, AURKB, HERC6, IL17RB, MAP3K1, NDUFS7, PIK3CD, PIK3R1, PRPS1L1, RFC4, RPL18A, RRM2, SDR16C5, TIAM1, VNN1
Column: 43556_2026_551_MOESM2_ESM.xlsx-S3-Unnamed_59

Genes (15): CBFA2T3, CBR1, CDC25A, CDK2, CMPK2, DUT, GNLY, HYAL1, MAPK10, NDUFS8, PIK3CG, PIK3R2, PRPS2, RPL19, SCAMP4
Column: 43556_2026_551_MOESM2_ESM.xlsx-S3-Unnamed_60

Genes (15): FHL2, GRHPR, MCL1, NDUFV1, PIK3R1, PLCG1, PSMA4, PYCR1, RARRES1, RPL21, SAMD9L, SFN, SHMT2, TFF3, TRIP13
Column: 43556_2026_551_MOESM2_ESM.xlsx-S3-Unnamed_61

Genes (15): ACOT2, H2AX, ID2, MDM2, NDUFV2, PIK3R2, PPFIBP1, PRKCB, PYCR2, RASSF6, RPL22, RPS3, RTP4, SIX4, UGCG
Column: 43556_2026_551_MOESM2_ESM.xlsx-S3-Unnamed_62

Genes (14): CCND1, DPYSL2, EPHA4, G0S2, GNA14, HMMR, NDUFV3, PIK3R3, PPM1B, PTPN2, PYCR3, RPL23, SLC19A1, SNRPG
Column: 43556_2026_551_MOESM2_ESM.xlsx-S3-Unnamed_63

Genes (13): E2F8, EIF4E, MDH2, PARP14, PHB2, PIK3R5, PRF1, RIOK3, RPIA, RPL23A, SLC19A2, SLC1A4, SLC22A5
Column: 43556_2026_551_MOESM2_ESM.xlsx-S3-Unnamed_64

Genes (13): BRCA1, CLTC, HSP90AA1, PPP3CA, PRKAR1A, RPL24, RRM1, SRM, SSB, TNFAIP2, TNNT2, TRIB2, WFS1
Column: 43556_2026_551_MOESM2_ESM.xlsx-S3-Unnamed_65

Genes (14): BCKDHB, CAMSAP2, EIF4H, IFITM2, MYBL2, MYC, PPP3CB, PTGES, PTPN6, RPL26, SBSPON, SHMT2, SRSF1, TSC2
Column: 43556_2026_551_MOESM2_ESM.xlsx-S3-Unnamed_66

Genes (14): FGF22, KLF7, NFKB1, PLSCR1, POLD1, PPP3CC, RANBP2, RPL26L1, SLC12A8, SMCHD1, SRSF3, SRSF5, UROS, WWC1
Column: 43556_2026_551_MOESM2_ESM.xlsx-S3-Unnamed_67

Genes (14): CCN5, CCT4, NFKBIA, PPP1CA, PPP3R1, RACGAP1, RAMP1, RB1, RPL27, SLC12A9, SOCS1, SRSF7, TNFAIP3, YWHAH
Column: 43556_2026_551_MOESM2_ESM.xlsx-S3-Unnamed_68

Genes (14): CASP1, CCN2, CKS1B, DUSP3, LDHA, MYC, NFKBIB, PPP3R2, RBX1, RPL27A, SERPINB6, SLC19A1, SSH1, TFDP1
Column: 43556_2026_551_MOESM2_ESM.xlsx-S3-Unnamed_69

Genes (14): CRYZ, EIF2S2, GALNT5, HSP90B1, ICAM1, ITPK1, KPNA2, NFKBIE, PRKACA, RNF213, RPL28, SLC25A14, SPP1, TAF1D
Column: 43556_2026_551_MOESM2_ESM.xlsx-S3-Unnamed_70

Genes (14): CDK4, IL4, MSH2, PIK3R1, PPL, PRKACB, RDH16, RPL29, RPS27A, SAMD9L, SLC25A15, TARDBP, TMEM164, WARS1
Column: 43556_2026_551_MOESM2_ESM.xlsx-S3-Unnamed_71

Genes (14): AGR3, ARL3, CCDC92, CDKN3, INMT, PMAIP1, PRKACG, PSME1, RPL3, RPS6, SLC25A17, SNRPD3, STAT2, TFRC
Column: 43556_2026_551_MOESM2_ESM.xlsx-S3-Unnamed_72

Genes (14): ATAD2, AVPI1, ISG20, MED13L, PRF1, PRKAR1A, PSMD1, RPL30, RRBP1, SLA, SLC25A19, TC2N, TIMM9, UGDH
Column: 43556_2026_551_MOESM2_ESM.xlsx-S3-Unnamed_73

Genes (14): ANXA1, EGFR, GSTZ1, HSPH1, IRF2, PRKAR1B, RACK1, RELA, RPA1, RPL31, SEC31A, SEMA3B, SLC25A32, TLR2
Column: 43556_2026_551_MOESM2_ESM.xlsx-S3-Unnamed_74

Genes (14): GOT2, IDH3B, KRT18, PLA2G12A, PRKAR2A, RIPK1, RPL32, SHC1, SLC39A6, SLC7A11, STMN1, TGFBI, TNRC6A, TRIM14
Column: 43556_2026_551_MOESM2_ESM.xlsx-S3-Unnamed_75

Genes (14): CLU, FCGR1A, MAPK10, MDH1, PABPC4, PRKAR2B, RPL34, SCAF11, SKP1, SLC16A1, SLC4A2, TBC1D8, TIPIN, TRIM21
Column: 43556_2026_551_MOESM2_ESM.xlsx-S3-Unnamed_76

Genes (14): CDCA8, ETFDH, MBP, PLAU, PRPS2, RELA, RPL35A, SLC26A2, SLC7A5, SOCS3, STAT1, THEM4, TNFRSF10B, UBE4B
Column: 43556_2026_551_MOESM2_ESM.xlsx-S3-Unnamed_78

Genes (14): ACP1, CD36, ESPL1, FCMR, JAK2, RIPK1, RIT1, RPL36, S100A14, SLC7A6, SLPI, STAT3, TNFRSF1A, USP42
Column: 43556_2026_551_MOESM2_ESM.xlsx-S3-Unnamed_79

Genes (14): ECI2, HLA-DMA, MKNK2, NCAPD2, PMEPA1, PRPF31, RPL36A, SLC1A1, SLCO4A1, STAT5A, SULT2B1, TNF, TNFRSF1B, USP46
Column: 43556_2026_551_MOESM2_ESM.xlsx-S3-Unnamed_80

Genes (14): CCT2, EREG, MAOB, PARP12, PPP2R1B, RANBP1, RPL37, SDHD, SNX24, SRM, STRN, TNFRSF10A, TNFRSF21, ZNF124
Column: 43556_2026_551_MOESM2_ESM.xlsx-S3-Unnamed_81

Genes (13): ACSL5, CAB39L, FAM107B, IRF1, KARS1, MRE11, RPL37A, TFAP2C, TFG, TNFAIP6, TNFRSF10B, TNFRSF25, TST
Column: 43556_2026_551_MOESM2_ESM.xlsx-S3-Unnamed_82

Genes (13): ARPC3, DEK, HSDL2, KIF4A, PLA2G2A, RPL38, TNFRSF10C, TNFSF10, TNFSF9, TNRC6C, TRIM26, TTC39A, TYMS
Column: 43556_2026_551_MOESM2_ESM.xlsx-S3-Unnamed_83

Genes (12): ANP32E, EIF4G2, GJA1, HMGCS1, HSPA2, LMNB1, PITX2, RPL39, TNFRSF10D, TP53, UCKL1, VCAM1
Column: 43556_2026_551_MOESM2_ESM.xlsx-S3-Unnamed_84

Genes (13): BAIAP2L2, CD274, KIF22, NCK1, PRSS23, RPL3L, SDHC, TNFRSF1A, TP63, TPM3, UMPS, XPOT, ZCCHC2
Column: 43556_2026_551_MOESM2_ESM.xlsx-S3-Unnamed_85

Genes (12): CD1D, CGNL1, CIITA, IL2RG, OLFM1, RPL4, SCIN, SRM, TNFSF10, TP73, TPM4, UNG
Column: 43556_2026_551_MOESM2_ESM.xlsx-S3-Unnamed_86

Genes (12): GCDH, MORC4, NAMPT, PFN1, PIMREG, RAPGEFL1, RPL41, SMC1A, TP53, TPR, TRADD, UBA2
Column: 43556_2026_551_MOESM2_ESM.xlsx-S3-Unnamed_87

Genes (12): ASB13, CCNE1, CD68, FASLG, GPD2, KPNB1, RPL5, SELP, TRADD, TRAF1, TWIST1, WARS1
Column: 43556_2026_551_MOESM2_ESM.xlsx-S3-Unnamed_88

Genes (11): ALDH3A1, CDCA3, GPR18, NOD1, PSMA7, RABGAP1L, RPL6, SLC44A2, TIPARP, TRAF2, TYK2
Column: 43556_2026_551_MOESM2_ESM.xlsx-S3-Unnamed_89

Genes (12): ABCA3, ASF1B, DAPP1, FPR1, IQGAP2, LDLR, RPL7, SLC22A5, TRA2B, TRAF3, UBA52, XIAP
Column: 43556_2026_551_MOESM2_ESM.xlsx-S3-Unnamed_90

Genes (11): COX5A, FRK, HELZ2, IVNS1ABP, PDHB, POLA2, RPL7A, TNNI2, UBB, UBE2D3, XIAP
Column: 43556_2026_551_MOESM2_ESM.xlsx-S3-Unnamed_91

Genes (10): CAB39, DHRS2, EPS8L1, OAS2, PA2G4, PSME2, RPL8, TDO2, TIMELESS, UBC
Column: 43556_2026_551_MOESM2_ESM.xlsx-S3-Unnamed_92

Genes (10): AP2M1, AQP3, FASN, HELLS, MAP3K5, PCBP1, RPL9, SERPING1, TNS4, VCL
Column: 43556_2026_551_MOESM2_ESM.xlsx-S3-Unnamed_93

Genes (10): CCL5, HNRNPA1, KCNK1, KCNK15, MAP3K7, NBN, RPLP0, SPATA6, UBE2S, WDCP
Column: 43556_2026_551_MOESM2_ESM.xlsx-S3-Unnamed_94

Genes (10): CCNA2, CDCA2, ITGB4, PRKAG1, PRKDC, PSME1, RNF31, RPLP1, TGIF2, ZAP70
Column: 43556_2026_551_MOESM2_ESM.xlsx-S3-Unnamed_95

Genes (10): ALOX5, CSNK2B, FOXC1, PPARA, PPIA, PSRC1, RAN, RPLP2, SOD2, ZC3HC1
Column: 43556_2026_551_MOESM2_ESM.xlsx-S3-Unnamed_96

Genes (9): EIF3J, ELF3, EMP1, NCAPH2, PRKAA2, RBBP8, RPN1, TRIM25, USP1
Column: 43556_2026_551_MOESM2_ESM.xlsx-S3-Unnamed_97

Genes (9): ATF1, BPHL, ERCC5, LAP3, ORC2, REEP1, RPN2, SPAG5, ZNF618
Column: 43556_2026_551_MOESM2_ESM.xlsx-S3-Unnamed_98

Genes (9): ANXA1, CDC42EP1, ODC1, PEX11A, POLD3, PSMA2, PSMA3, RPS10, SLC2A1
Column: 43556_2026_551_MOESM2_ESM.xlsx-S3-Unnamed_99

Genes (9): CA6, DUT, PIN1, PODXL, RNF213, RPS11, SPON1, STX11, SYNCRIP
Column: 43556_2026_551_MOESM2_ESM.xlsx-S3-Unnamed_100

Genes (9): DLD, HDAC2, IFIH1, KLF4, PELI1, RAB11FIP5, RPS12, TACC3, TNFRSF1A
Column: 43556_2026_551_MOESM2_ESM.xlsx-S3-Unnamed_101

Genes (9): ANG, BAG1, CFB, HCCS, KIF18B, LCK, LSM2, MDM2, RPS13
Column: 43556_2026_551_MOESM2_ESM.xlsx-S3-Unnamed_102

Genes (9): ARHGEF4, CD86, CDC25B, CELSR1, CRACD, EPHX1, RPS14, RPS6KA3, VBP1
Column: 43556_2026_551_MOESM2_ESM.xlsx-S3-Unnamed_103

Genes (9): CKAP2, DLST, NGF, PLAAT3, PSMA6, QSOX1, RPS15, SRSF1, TXNIP
Column: 43556_2026_551_MOESM2_ESM.xlsx-S3-Unnamed_104

Genes (9): CLDN12, CNBP, CXCR4, FMO1, GINS3, HLA-DQA1, RPS15A, SCEL, SLC7A5
Column: 43556_2026_551_MOESM2_ESM.xlsx-S3-Unnamed_105

Genes (9): ACACA, AOC3, CDK2, GCH1, GPNMB, KDSR, MPPED2, NOLC1, RPS16
Column: 43556_2026_551_MOESM2_ESM.xlsx-S3-Unnamed_106

Genes (8): IL1RN, PNP, RPS17, SLBP, SMAD2, TARDBP, TIAM1, UROD
Column: 43556_2026_551_MOESM2_ESM.xlsx-S3-Unnamed_107

Genes (9): CCL7, CHEK2, CLDN7, CPT1A, NOLC1, PAK4, PNMA2, RPS18, TLR4
Column: 43556_2026_551_MOESM2_ESM.xlsx-S3-Unnamed_108

Genes (8): CADPS2, GSPT1, IL33, KMT5A, MYOF, PTPN6, RPS19, SPC25
Column: 43556_2026_551_MOESM2_ESM.xlsx-S3-Unnamed_109

Genes (8): AHR, BARD1, HNRNPA2B1, RBBP8, RPS2, SORL1, SPPL2A, UBE2L6
Column: 43556_2026_551_MOESM2_ESM.xlsx-S3-Unnamed_110

Genes (8): DCTPP1, ETF1, IL4R, ITGAV, LIMA1, MIF, OLFML3, RPS20
Column: 43556_2026_551_MOESM2_ESM.xlsx-S3-Unnamed_111

Genes (8): ANXA2, GFRA1, PNPT1, RPL6, RPS21, SEMA7A, SMC3, SUCLG2
Column: 43556_2026_551_MOESM2_ESM.xlsx-S3-Unnamed_112

Genes (8): CPOX, CXCL9, DHX58, FARP1, MBOAT2, RNASEH2A, RPS23, TOMM70
Column: 43556_2026_551_MOESM2_ESM.xlsx-S3-Unnamed_113

Genes (8): ANXA3, BTG1, DEK, MT2A, PTGES3, RPS24, SMS, SVIL
Column: 43556_2026_551_MOESM2_ESM.xlsx-S3-Unnamed_114

Genes (8): CASP8, CBR3, CD55, CENPM, GLIPR1, PSMA1, RPS25, TGM2
Column: 43556_2026_551_MOESM2_ESM.xlsx-S3-Unnamed_115

Genes (8): DEPTOR, IFI30, NTHL1, PHLDA1, PLAAT2, PSMC6, RAD51C, RPS26
Column: 43556_2026_551_MOESM2_ESM.xlsx-S3-Unnamed_116

Genes (8): CBX5, CCL2, CIDEA, CTPS1, CYP26B1, MEIS2, RAB15, RPS27
Column: 43556_2026_551_MOESM2_ESM.xlsx-S3-Unnamed_117

Genes (8): FGL2, GCNT3, HSPE1, IDI1, PAPSS2, PLAAT3, RFC1, RPS27A
Column: 43556_2026_551_MOESM2_ESM.xlsx-S3-Unnamed_118

Genes (8): AADAT, CASP7, FAM120A, KIFC3, POLD2, RPS28, SLC1A1, SLK
Column: 43556_2026_551_MOESM2_ESM.xlsx-S3-Unnamed_119

Genes (8): DLC1, DSCC1, INPP1, MISP3, PPM1G, REEP6, RPS29, SECTM1
Column: 43556_2026_551_MOESM2_ESM.xlsx-S3-Unnamed_120

Genes (8): HNRNPD, HSPH1, IFITM3, IL15RA, ILF3, JAK2, NAB1, RPS3
Column: 43556_2026_551_MOESM2_ESM.xlsx-S3-Unnamed_121

Genes (8): AFF1, AIF1L, APEX1, CD40, DEPDC1, EPHA2, RPS3A, SERBP1
Column: 43556_2026_551_MOESM2_ESM.xlsx-S3-Unnamed_122

Genes (8): CSTF2, DCK, KLK10, NSDHL, RAB3B, RPS4X, TINAGL1, TRAFD1
Column: 43556_2026_551_MOESM2_ESM.xlsx-S3-Unnamed_123

Genes (8): ADIPOR2, CDKN2C, DYRK3, HLA-DRB1, NFATC1, P2RY2, PRDX4, RPS4Y1
Column: 43556_2026_551_MOESM2_ESM.xlsx-S3-Unnamed_124

Genes (8): ACSL4, BLVRB, EIF4E, GBP6, ME1, MYC, NFKBIZ, RPS5
Column: 43556_2026_551_MOESM2_ESM.xlsx-S3-Unnamed_125

Genes (8): ACSS1, CISH, CYSTM1, ILDR1, LCP2, ODC1, RPS6, TCF19
Column: 43556_2026_551_MOESM2_ESM.xlsx-S3-Unnamed_126

Genes (8): ENO3, GLA, HLA-G, LYG1, MUC4, RAD1, RPS7, USP1
Column: 43556_2026_551_MOESM2_ESM.xlsx-S3-Unnamed_127

Genes (8): ADD3, IDH3G, LBR, MT2A, PLK2, RABEP1, RPL22, RPS8
Column: 43556_2026_551_MOESM2_ESM.xlsx-S3-Unnamed_128

Genes (8): HNRNPA3, LGALS1, NBN, PDLIM3, RIGI, RIPK1, RPS9, TNFAIP8
Column: 43556_2026_551_MOESM2_ESM.xlsx-S3-Unnamed_129

Genes (8): DUSP6, KLRK1, METAP1, MINDY1, MSN, NCBP1, PTTG1, RPSA
Column: 43556_2026_551_MOESM2_ESM.xlsx-S3-Unnamed_130

Genes (8): ALDOA, FOS, LCN2, RPLP0, SEC11A, UBR7, UPP1, ZNF165
Column: 43556_2026_551_MOESM2_ESM.xlsx-S3-Unnamed_131

Genes (8): ABCE1, ACSM3, IL1R2, KRT8, PLEKHS1, POLE4, PSMB2, SEC11C
Column: 43556_2026_551_MOESM2_ESM.xlsx-S3-Unnamed_132

Genes (8): EIF1AX, LHFPL2, LTC4S, SEC61A1, SLC37A1, SYT8, TDRD7, TUBG1
Column: 43556_2026_551_MOESM2_ESM.xlsx-S3-Unnamed_133

Genes (8): B4GALT1, CTCF, D2HGDH, ENDOD1, HIF1A, SEC61A2, SLC43A3, YWHAE
Column: 43556_2026_551_MOESM2_ESM.xlsx-S3-Unnamed_134

Genes (8): ADSL, CALCR, CAPN5, CITED1, CNOT9, EIF4E3, MCM7, SEC61B
Column: 43556_2026_551_MOESM2_ESM.xlsx-S3-Unnamed_135

Genes (8): AP1S3, ESRP2, SEC61G, SERPINB8, SUCLA2, TUBB, VAMP8, YWHAQ
Column: 43556_2026_551_MOESM2_ESM.xlsx-S3-Unnamed_136

Genes (8): IGF1R, LIMCH1, PFKP, RBMS1, SDHA, SMC6, SPCS1, VDAC1
Column: 43556_2026_551_MOESM2_ESM.xlsx-S3-Unnamed_137

Genes (7): BAG2, CD38, DDAH1, NBL1, SMARCC1, SPCS2, ZW10
Column: 43556_2026_551_MOESM2_ESM.xlsx-S3-Unnamed_138

Genes (8): ENAH, ENO2, OSTC, PA2G4, SFN, SNRPD2, SPCS3, ZBP1
Column: 43556_2026_551_MOESM2_ESM.xlsx-S3-Unnamed_139

Genes (8): BANK1, FMNL2, GLUL, HNRNPU, MAPRE2, OPN3, SRP14, SSRP1
Column: 43556_2026_551_MOESM2_ESM.xlsx-S3-Unnamed_140

Genes (8): ABHD2, CYP4A22, HDDC2, MCUB, MRAS, NAP1L1, SRP19, TOR1B
Column: 43556_2026_551_MOESM2_ESM.xlsx-S3-Unnamed_141

Genes (8): ANP32E, AR, GABARAPL1, PSMD3, RBCK1, RUNX1, SLC11A1, SRP54
Column: 43556_2026_551_MOESM2_ESM.xlsx-S3-Unnamed_142

Genes (8): AQP7, HMGB3, KCTD9, PDE4B, RRM1, RUNX1, SLC39A6, SRP68
Column: 43556_2026_551_MOESM2_ESM.xlsx-S3-Unnamed_143

Genes (8): CYP1A1, IPO7, MVP, PHLDA2, PIERCE1, SF3A1, SRP72, SYT12
Column: 43556_2026_551_MOESM2_ESM.xlsx-S3-Unnamed_144

Genes (8): CD44, IL7, LSM7, PLCD3, PRDX6, RAD21, SRP9, UPP1
Column: 43556_2026_551_MOESM2_ESM.xlsx-S3-Unnamed_145

Genes (8): BPGM, CDK4, CXCL16, ERH, ERP29, MAX, MED24, SRPRA
Column: 43556_2026_551_MOESM2_ESM.xlsx-S3-Unnamed_146

Genes (8): BCL11B, CAST, CDKN1A, CMTR1, H2AZ1, PDZK1IP1, RPL14, SRPRB
Column: 43556_2026_551_MOESM2_ESM.xlsx-S3-Unnamed_147

Genes (8): AUTS2, BRMS1L, CANT1, GAPDHS, HOXB4, LAPTM5, PSMB3, SSR1
Column: 43556_2026_551_MOESM2_ESM.xlsx-S3-Unnamed_148

Genes (8): ADAM10, B2M, CLDN1, CTPS1, DHCR24, IFRD1, KRT13, SSR2
Column: 43556_2026_551_MOESM2_ESM.xlsx-S3-Unnamed_149

Genes (8): GAD2, IL17RE, KRT15, NCBP2, RAD50, RIPK2, SS18, SSR3
Column: 43556_2026_551_MOESM2_ESM.xlsx-S3-Unnamed_150

Genes (8): CD69, CXCL5, GLO1, PTPRG, SSR4, TOB1, TRA2B, USP14
Column: 43556_2026_551_MOESM2_ESM.xlsx-S3-Unnamed_151

Genes (8): CSE1L, CXCL1, IL4I1, MYD88, NDUFAB1, PLA2G4A, SLC7A2, TRAM1
Column: 43556_2026_551_MOESM2_ESM.xlsx-S3-Unnamed_152

Genes (8): CUL1, LAD1, MST1R, PAICS, PSMA2, TP53INP2, TRMT112, TSPAN3
Column: 43556_2026_551_MOESM2_ESM.xlsx-S3-Unnamed_153

Genes (8): ANXA5, IL1RN, NHP2, PDHA1, PIM1, STAG1, TUBB2B, UBA52
Column: 43556_2026_551_MOESM2_ESM.xlsx-S3-Unnamed_154

Genes (7): CLNS1A, GASK1B, GLRX, LUC7L3, NOD1, RAP1GDS1, TBC1D30
Column: 43556_2026_551_MOESM2_ESM.xlsx-S3-Unnamed_155

Genes (7): BHLHE41, CEL, CFH, PPM1D, SEC14L2, TMEM184C, TRIM28
Column: 43556_2026_551_MOESM2_ESM.xlsx-S3-Unnamed_156

Genes (7): BLVRA, ENDOD1, ERO1A, ITGA2, NME1, RSL1D1, TAPBP
Column: 43556_2026_551_MOESM2_ESM.xlsx-S3-Unnamed_157

Genes (7): ABHD3, CKB, HNRNPC, HR, SERINC1, SLC25A28, SRSF2
Column: 43556_2026_551_MOESM2_ESM.xlsx-S3-Unnamed_158

Genes (7): BMPR1B, COPS5, PTPN1, RELL1, SCARB1, TUBA1A, XPO1
Column: 43556_2026_551_MOESM2_ESM.xlsx-S3-Unnamed_159

Genes (7): HNRNPD, MARCO, MTCL1, NCOR2, RDH11, TNFAIP3, XRCC6
Column: 43556_2026_551_MOESM2_ESM.xlsx-S3-Unnamed_160

Genes (7): ENO2, PMS2, RHOD, SLC25A3, SSPN, TNFAIP8, VAMP5
Column: 43556_2026_551_MOESM2_ESM.xlsx-S3-Unnamed_161

Genes (5): ASF1A, INPP5F, MRPL9, NUP93, PPIC
Column: 43556_2026_551_MOESM2_ESM.xlsx-S3-Unnamed_162

Genes (6): CXCL10, EXOSC8, HOXD8, MTHFD2, POLE3, PPIF
Column: 43556_2026_551_MOESM2_ESM.xlsx-S3-Unnamed_163

Genes (6): BNIP3L, CDKN1A, CLIC3, DHRS3, MLH1, POLD2
Column: 43556_2026_551_MOESM2_ESM.xlsx-S3-Unnamed_164

Genes (6): FAM114A1, FDFT1, H2AZ1, IRF4, MUC3A, NUP107
Column: 43556_2026_551_MOESM2_ESM.xlsx-S3-Unnamed_165

Genes (6): AIMP2, ALCAM, GAB2, NFKB1, ORC2, SPCS3
Column: 43556_2026_551_MOESM2_ESM.xlsx-S3-Unnamed_166

Genes (5): BATF2, CD14, NOP56, TP53, UNC119
Column: 43556_2026_551_MOESM2_ESM.xlsx-S3-Unnamed_167

Genes (5): HLA-B, KLF10, PRDX3, SERPINB9, TFRC
Column: 43556_2026_551_MOESM2_ESM.xlsx-S3-Unnamed_168

Genes (5): HES1, HMGA1, LATS2, MRPS18B, ZNF296
Column: 43556_2026_551_MOESM2_ESM.xlsx-S3-Unnamed_169

Genes (5): EPRS1, FKBP5, IRF5, PSIP1, TMEM43
Column: 43556_2026_551_MOESM2_ESM.xlsx-S3-Unnamed_170

Genes (5): DDX39A, KPNA2, PAQR8, SLAMF7, SLC2A1
Column: 43556_2026_551_MOESM2_ESM.xlsx-S3-Unnamed_171

Paper: PMC13507031 (part 1 of 2)
